Gene lists read by software from the paper's tables and supplementary files (Rummagene). Names were converted to human gene symbols, whatever the organism studied; row order is not kept.

Genes (892): AADAT, ABAT, ABCA1, ABCC4, ABCD1, ABCD2, ABCD3, ABCG1, ABCG4, ABCG5, ABCG8, ABHD5, ABRAXAS1, ACAA1, ACAA2, ACACB, ACADL, ACADM, ACADS, ACAT1, ACAT2, ACE, ACE2, ACO1, ACO2, ACOX1, ACOX2, ACSL1, ACSL4, ACSL5, ACSL6, ACSS2, ADCY1, ADCY2, ADCY3, ADCY4, ADCY5, ADCY6, ADCY7, ADCY8, ADCY9, ADH1A, ADH1B, ADORA1, ADSL, AGL, AGPAT2, AGPAT4, AGT, AGTR1, AGTR2, AGXT, AHCYL2, AKR1A1, AKR1B1, AKR1B10, AKR1C4, AKR1D1, ALAD, ALAS2, ALDH18A1, ALDH1A3, ALDH1B1, ALDH1L1, ALDH2, ALDH3A1, ALDH3B1, ALDH3B2, ALDH4A1, ALDH6A1, ALDH9A1, ALDOA, ALDOB, ALDOC, ALG3, ALG8, ALOX12, ALOX5, ALPG, ALPI, ALPL, ALPP, AMT, AMY1A, AMY2A, ANPEP, AP1S1, AP1S2, AP2S1, APEX2, APOA1, APOA4, APOB, AQP2, AQP3, ARG2, ARHGEF2, ARPC1B, ARPC5, ARPC5L, ARSB, ASAH1, ASS1, ATG12, ATG4A, ATG4D, ATP1A1, ATP1A2, ATP1B1, ATP1B2, ATP1B3, ATP4B, ATP5MC1, ATP6V0B, ATP6V0C, ATP6V0D1, ATP6V1A, ATP6V1B1, ATP6V1C1, ATP6V1D, ATP6V1E2, ATP6V1F, ATP6V1G2, ATP6V1H, B3GALT1, B3GALT2, B3GALT5, B3GNT4, B4GALT1, B4GALT2, B4GALT3, BAK1, BAMBI, BAX, BBC3, BCKDHB, BCL2, BCL2L1, BCL2L11, BET1, BHLHE40, BHLHE41, BID, BIRC3, BIRC5, BIRC7, BLM, BMAL1, BMP5, BMP6, BMP7, BOC, BOK, BPNT1, BRAF, BRCA1, BRCA2, BRIP1, BST1, C1QB, C1QC, C1R, C1S, C2, C3, C3AR1, C4A, C5, C6, C7, C8A, C8B, C8G, C9, CA1, CA12, CA2, CA4, CA7, CA9, CAD, CAMKK1, CARS1, CASP1, CASP3, CASP7, CASP8, CAT, CBS, CCNB3, CCNE2, CCNG1, CCNG2, CD22, CD28, CD38, CD3D, CD3E, CD40LG, CD79A, CD80, CD86, CD8A, CD8B, CDO1, CDS1, CFB, CFH, CFI, CFTR, CGA, CHRNA4, CHRNB2, CHST2, CKB, CKM, CLPS, CNDP1, CNDP2, CNGA1, CNGB1, COQ3, COX5A, COX5B, COX6A1, COX7A2, COX7B, CPLX1, CPLX2, CPOX, CPS1, CPT1A, CPT1B, CPT1C, CPT2, CREB3L1, CREB3L2, CREB3L3, CREB3L4, CREB5, CRLS1, CRY2, CRYL1, CS, CSAD, CTH, CTLA4, CTSG, CUBN, CYCS, CYP11A1, CYP1A2, CYP27A1, CYP2A6, CYP2C19, CYP2C9, CYP3A4, CYP7A1, CYP8B1, DAO, DAPK2, DARS1, DARS2, DBT, DCLRE1C, DDC, DEGS1, DGKD, DGKG, DGKH, DGKZ, DHCR7, DLL1, DLL4, DNA2, DNTT, DPM1, DRD2, DTX1, DYNC2H1, DYNLL2, ECHDC1, ECHS1, EHHADH, EHMT2, ELOVL5, ELOVL6, EME1, EME2, ENO3, ENPEP, ENPP1, EPRS1, ETS1, ETS2, ETV6, EXOSC3, EXOSC7, EXOSC8, EXT1, EZH1, FABP1, FADS1, FADS2, FANCA, FANCB, FANCC, FANCD2, FANCE, FANCF, FANCG, FANCL, FANCM, FARSB, FASN, FBP1, FBXL3, FDPS, FECH, FEN1, FGF5, FLT3LG, FOSB, FOXA2, FTH1, FUCA1, FUT6, FXYD2, FZD1, FZD2, FZD5, FZD6, FZD8, FZD9, G6PD, GABARAPL1, GABBR1, GABBR2, GABRA2, GABRA3, GABRA4, GABRA5, GABRB2, GABRB3, GABRD, GABRG2, GABRG3, GABRQ, GABRR1, GAD1, GADD45B, GALE, GALNS, GALNT1, GALNT12, GALNT3, GALNT6, GALNT7, GART, GAS1, GBE1, GCLC, GCLM, GCNT1, GCNT3, GCSH, GDF5, GDF6, GFUS, GGCX, GGT5, GLA, GLB1, GLDC, GLI1, GLI2, GLI3, GLS, GLS2, GMDS, GNG11, GNG13, GNG2, GNG4, GNG7, GNGT1, GNGT2, GNPAT, GNRH1, GOT1, GOT2, GPAA1, GPI, GPX1, GRIA1, GRIA2, GRIA3, GRIA4, GRIN1, GRIN2A, GRIN2B, GRIN2C, GRIN2D, GRIN3A, GRIN3B, GSTA1, GSTA2, GSTM1, GSTM2, GSTM3, GSTT1, GTF2E2, GTF2F2, GTF2H2, GTF2H3, GUCA1B, GUCY1A1, GUCY1A2, GUCY1B1, GYG1, GYG2, GYS2, GZMB, HADH, HAO2, HBA1, HBA2, HBB, HEPH, HES1, HHEX, HHIP, HIBCH, HK2, HLA-B, HLA-DMA, HLA-DMB, HLA-DOA, HLA-DOB, HLA-DPA1, HLA-DPB1, HLA-DQA1, HLA-DQA2, HLA-DQB1, HLA-DRA, HLA-DRB1, HLA-DRB5, HLA-E, HLA-F, HLA-G, HMBS, HMGCL, HMGCLL1, HMGCR, HMGCS2, HMOX1, HNF1A, HNF1B, HNF4A, HNF4G, HS3ST2, HS3ST3B1, HS6ST1, HSD17B4, HSD17B7, HSPA5, HTR1D, HTR1F, HYAL4, IARS1, ICOSLG, IDH1, IDH3A, IDI1, IDO1, IFNG, IGF1, IHH, IL2RG, IL7R, IMPA2, INHBB, INHBC, INPP4A, INPPL1, INSR, IRF7, IRS1, IRS2, ITGA8, ITGA9, ITPKA, ITPKB, ITPR2, ITPR3, JAG1, JAG2, JAK3, KCNJ1, KCNMB2, KCNQ1, KLRC1, KLRC2, KLRD1, KMO, LARS2, LCT, LDHA, LDHB, LEF1, LFNG, LHCGR, LIG1, LIG3, LIMD1, LIPE, LSM1, LSM4, LSM5, LSM7, LTC4S, MADCAM1, MAFA, MAML2, MAML3, MAN1A1, MAN1C1, MAN2B1, MANBA, MAOA, MAOB, MAP2K1, MAPKAPK3, MASP1, MASP2, MAT2A, MBL2, MCCC2, MCM2, MCM3, MCM4, MCM5, MCM6, MCM7, MDH2, ME1, MFNG, MNAT1, MNX1, MOCS3, MRE11, MS4A2, MSH2, MSH6, MTTP, NAIP, NAT2, NEU1, NEU3, NEUROD1, NHERF2, NKX6-1, NLRC4, NLRX1, NME2, NOS1, NOS3, NOTCH2, NOTCH3, NOTCH4, NPAS2, NR1D1, NSDHL, NTF3, NXF3, NXT1, NXT2, OGDH, OLAH, OLR1, OTC, OXSM, PAFAH1B3, PALB2, PANK3, PAPSS2, PARP2, PAX6, PC, PCCA, PCCB, PCNA, PDE1A, PDE1B, PDE1C, PDE3B, PDE4D, PDE6A, PDE6B, PDHA1, PDHB, PDSS1, PDX1, PECR, PER1, PER2, PER3, PEX11A, PEX11G, PFKL, PFKM, PFKP, PGAM2, PGM1, PGM2, PGM3, PHGDH, PIGA, PIGC, PIGF, PIGM, PIGS, PIGU, PIGX, PIGZ, PIK3CA, PIK3CD, PIK3CG, PIK3R2, PIP4K2C, PIP5K1B, PIP5K1C, PIP5KL1, PKLR, PLA2G12B, PLA2G1B, PLA2G2A, PLA2G2D, PLA2G2F, PLA2G4A, PLA2G4C, PLA2G4D, PLA2G5, PLA2G6, PLA2G7, PLCB4, PLIN1, PLIN2, PLTP, PMAIP1, PNP, PNPO, POLA1, POLA2, POLB, POLD1, POLD2, POLD3, POLD4, POLE, POLE2, POLE3, POLH, POLM, POLR1A, POLR1B, POLR1C, POLR1D, POLR2H, POLR2J, POLR2J2, POLR2K, POLR3B, POLR3D, POLR3G, POLR3K, POP5, PPAT, PPP1R1B, PPP1R3E, PRF1, PRIM1, PRIM2, PRKAA2, PRKAG2, PRKAG3, PRKDC, PRPS2, PSAT1, PSMA3, PSMA5, PSMA6, PSMA7, PSMB10, PSMB2, PSMB3, PSMB4, PSMB8, PSMB9, PSMC4, PSMD11, PSMD12, PSMD14, PSMD2, PSMD3, PSMD4, PSMD7, PSME2, PSME4, PTCH1, PTCH2, PTGIS, PTPRC, PYGL, PYGM, RAD51, RAD51C, RAD54L, RASSF1, RASSF2, RASSF4, RASSF6, RBBP8, RBPJ, REN, RFC2, RFC3, RFC4, RFC5, RFX5, RFXANK, RFXAP, RGS9, RIGI, RIMS1, RMI1, RNASEH1, RNASEH2A, RORA, RORB, RORC, RPA3, RPN1, RPN2, RPP25, RRM1, RRM2, SCARB1, SCD, SCD5, SCNN1A, SCNN1B, SCNN1G, SDC1, SDC2, SDHA, SEC11C, SEC61A2, SERPINA5, SESN1, SESN2, SESN3, SETDB1, SGCB, SGCD, SGK1, SGPP1, SH2D2A, SHH, SHMT1, SHMT2, SLC27A1, SLC27A4, SLC27A5, SLC2A2, SLC3A1, SLC3A2, SLC4A2, SLC4A4, SLC7A7, SLC7A8, SMO, SMPD1, SMUG1, SNAP25, SOAT2, SPHK1, SRP9, SRPRB, ST3GAL5, ST8SIA1, STK36, STX11, STX16, STX1A, STX1B, STX2, STX3, STX4, STX6, SUCLG1, SUCLG2, SUV39H1, SYT1, TAF13, TAF4, TAF4B, TAF5, TAF7L, TAP1, TAP2, TAPBP, TARS1, TARS2, TAS1R1, TAS1R3, TAS2R20, TAT, TBPL1, TCF7, TCF7L1, TCIRG1, TDG, TEAD1, TEAD2, TEAD3, TEAD4, TG, TGFB2, TGFB3, THOP1, TKT, TLR5, TNFRSF13B, TNFRSF17, TNFRSF1A, TNFSF13B, TNNI3, TNNT2, TOMM40, TOMM40L, TOPBP1, TUBA1A, TUBA1B, TUBA1C, TUBA3E, TUBAL3, TXNRD1, TYMS, TYRP1, UGDH, UGT1A1, UGT1A6, UGT1A8, UGT2A1, UGT2A3, UGT2B10, UGT2B11, UGT2B15, UGT2B7, UNC13B, UNG, UPB1, UPF3A, UPP1, UQCRB, UQCRC1, UQCRFS1, UQCRQ, VAMP1, VAMP2, VAMP5, VAMP8, VKORC1L1, VNN1, VTI1B, WARS1, WASF3, WNT2, WNT3, WNT3A, WNT5A, WNT7A, WWC1, WWTR1, XRCC2, XRCC3, XRCC4, XYLT2, YAP1, YKT6, ZAP70
Column: 12864_2017_4423_MOESM3_ESM.xlsx-Sheet1-Genes
Caption: approach we found the number of DEGs obtained by DEA from TCGA data (Table **3**)  Shows 895 cancer driver genes. (XLSX 18 kb)

Genes (1315): AADAT, AARS1, ABAT, ABCA1, ABCC4, ABCC8, ABCD1, ABCD2, ABCD3, ABCG1, ABCG4, ABCG5, ABCG8, ABHD5, ABRAXAS1, ACAA1, ACAA2, ACACA, ACACB, ACADL, ACADM, ACADS, ACAT1, ACAT2, ACE, ACE2, ACER3, ACO1, ACO2, ACOX1, ACOX2, ACOX3, ACSL1, ACSL3, ACSL4, ACSL5, ACSL6, ACSS2, ADCY1, ADCY2, ADCY3, ADCY4, ADCY5, ADCY6, ADCY7, ADCY8, ADCY9, ADH1A, ADH1B, ADH5, ADORA1, ADSL, AGL, AGPAT2, AGPAT4, AGPS, AGT, AGTR1, AGTR2, AGXT, AHCYL2, AJUBA, AK2, AKR1A1, AKR1B1, AKR1B10, AKR1C4, AKR1D1, ALAD, ALAS2, ALDH18A1, ALDH1A3, ALDH1B1, ALDH1L1, ALDH2, ALDH3A1, ALDH3B1, ALDH3B2, ALDH4A1, ALDH5A1, ALDH6A1, ALDH7A1, ALDH9A1, ALDOA, ALDOB, ALDOC, ALG3, ALG8, ALG9, ALOX12, ALOX5, ALPG, ALPI, ALPL, ALPP, ALS2, AMT, AMY1A, AMY2A, ANPEP, AP1S1, AP1S2, AP2A2, AP2S1, APAF1, APEX1, APEX2, APH1A, APOA1, APOA4, APOB, AQP2, AQP3, ARAF, ARG1, ARG2, ARHGEF2, ARPC1B, ARPC5, ARPC5L, ARSB, ASAH1, ASIC2, ASL, ASS1, ATG10, ATG12, ATG14, ATG3, ATG4A, ATG4B, ATG4C, ATG4D, ATG5, ATOX1, ATP1A1, ATP1A2, ATP1B1, ATP1B2, ATP1B3, ATP2B1, ATP4B, ATP5MC1, ATP6V0A1, ATP6V0A2, ATP6V0B, ATP6V0C, ATP6V0D1, ATP6V0E1, ATP6V1A, ATP6V1B1, ATP6V1B2, ATP6V1C1, ATP6V1D, ATP6V1E1, ATP6V1E2, ATP6V1F, ATP6V1G1, ATP6V1G2, ATP6V1H, AZI2, B3GALT1, B3GALT2, B3GALT5, B3GNT4, B4GALT1, B4GALT2, B4GALT3, BAK1, BAMBI, BAX, BBC3, BCKDHA, BCKDHB, BCL2, BCL2L1, BCL2L11, BET1, BET1L, BHLHE40, BHLHE41, BID, BIRC2, BIRC3, BIRC5, BIRC6, BIRC7, BLM, BMAL1, BMP5, BMP6, BMP7, BNIP1, BOC, BOK, BPNT1, BRAF, BRCA1, BRCA2, BRIP1, BST1, C1QB, C1QC, C1R, C1S, C2, C3, C3AR1, C4A, C5, C6, C7, C8A, C8B, C8G, C9, CA1, CA12, CA2, CA4, CA7, CA9, CAD, CALM1, CALM3, CAMKK1, CARS1, CASP1, CASP3, CASP7, CASP8, CASP9, CAT, CBS, CCNB3, CCNE2, CCNG1, CCNG2, CCNH, CCS, CD22, CD28, CD38, CD3D, CD3E, CD40LG, CD79A, CD80, CD86, CD8A, CD8B, CDIPT, CDK7, CDO1, CDS1, CDS2, CFB, CFH, CFI, CFTR, CGA, CHRNA4, CHRNB2, CHST2, CHSY1, CIRSR, CKB, CKM, CLOCK, CLPS, CLTA, CLTB, CMA1, CNDP1, CNDP2, CNGA1, CNGB1, CNOT2, CNOT3, COQ3, COX4I1, COX5A, COX5B, COX6A1, COX6B1, COX7A2, COX7A2L, COX7B, COX8A, CPLX1, CPLX2, CPOX, CPS1, CPT1A, CPT1B, CPT1C, CPT2, CREB1, CREB3, CREB3L1, CREB3L2, CREB3L3, CREB3L4, CREB5, CRLS1, CRY1, CRY2, CRYL1, CS, CSAD, CTBP2, CTH, CTLA4, CTNNA3, CTSG, CUBN, CYCS, CYP11A1, CYP11B1, CYP11B2, CYP1A2, CYP27A1, CYP2A6, CYP2C19, CYP2C9, CYP3A4, CYP51A1, CYP7A1, CYP8B1, DAO, DAPK2, DAPK3, DARS1, DARS2, DBT, DCLRE1C, DCP1A, DCP1B, DCT, DCTN4, DCTN5, DCTN6, DDC, DDOST, DEGS1, DGAT1, DGKD, DGKG, DGKH, DGKZ, DHCR7, DHH, DIABLO, DLAT, DLD, DLL1, DLL4, DLST, DNA2, DNTT, DPM1, DPM2, DPM3, DRD2, DTX1, DYNC1LI1, DYNC1LI2, DYNC2H1, DYNLL2, ECHDC1, ECHS1, ECI1, ECI2, EDC3, EHHADH, EHMT1, EHMT2, EIF4EBP2, ELOVL1, ELOVL5, ELOVL6, EME1, EME2, ENO3, ENPEP, ENPP1, EPRS1, ERCC1, ERCC2, ERCC3, ERCC4, ERCC5, ERCC6, ERCC8, ETS1, ETS2, ETV6, EXOSC1, EXOSC3, EXOSC6, EXOSC7, EXOSC8, EXOSC9, EXT1, EXT2, EZH1, FABP1, FADS1, FADS2, FAN1, FANCA, FANCB, FANCC, FANCD2, FANCE, FANCF, FANCG, FANCL, FANCM, FARS2, FARSA, FARSB, FASN, FBP1, FBXL3, FBXW11, FDPS, FECH, FEN1, FFAR1, FGF5, FH, FLT3LG, FOSB, FOXA2, FSHB, FSHR, FTH1, FUCA1, FUCA2, FUT6, FXYD2, FZD1, FZD2, FZD5, FZD6, FZD8, FZD9, G6PD, GAA, GABARAP, GABARAPL1, GABARAPL2, GABBR1, GABBR2, GABRA1, GABRA2, GABRA3, GABRA4, GABRA5, GABRA6, GABRB1, GABRB2, GABRB3, GABRD, GABRG1, GABRG2, GABRG3, GABRQ, GABRR1, GABRR2, GAD1, GAD2, GADD45B, GADL1, GALE, GALNS, GALNT1, GALNT12, GALNT3, GALNT6, GALNT7, GART, GAS1, GBE1, GCK, GCLC, GCLM, GCNT1, GCNT3, GCSH, GDF5, GDF6, GDF7, GFUS, GGCX, GGPS1, GGT5, GK2, GLA, GLB1, GLDC, GLI1, GLI2, GLI3, GLS, GLS2, GLUD1, GMDS, GMPPA, GMPPB, GNAS, GNAT1, GNB1, GNG10, GNG11, GNG13, GNG2, GNG3, GNG4, GNG5, GNG7, GNG8, GNGT1, GNGT2, GNPAT, GNPDA1, GNPDA2, GNRH1, GOSR1, GOSR2, GOT1, GOT2, GPAA1, GPI, GPX1, GRIA1, GRIA2, GRIA3, GRIA4, GRIN1, GRIN2A, GRIN2B, GRIN2C, GRIN2D, GRIN3A, GRIN3B, GSTA1, GSTA2, GSTM1, GSTM2, GSTM3, GSTO1, GSTT1, GTF2A1, GTF2A2, GTF2E1, GTF2E2, GTF2F1, GTF2F2, GTF2H1, GTF2H2, GTF2H3, GTF2H4, GUCA1A, GUCA1B, GUCA1C, GUCY1A1, GUCY1A2, GUCY1B1, GUCY2D, GUCY2F, GUSB, GYG1, GYG2, GYS1, GYS2, GZMB, HADH, HADHA, HADHB, HAO2, HBA1, HBA2, HBB, HEPH, HES1, HEXA, HEXB, HHEX, HHIP, HIBCH, HK1, HK2, HLA-B, HLA-DMA, HLA-DMB, HLA-DOA, HLA-DOB, HLA-DPA1, HLA-DPB1, HLA-DQA1, HLA-DQA2, HLA-DQB1, HLA-DRA, HLA-DRB1, HLA-DRB5, HLA-E, HLA-F, HLA-G, HMBS, HMGCL, HMGCLL1, HMGCR, HMGCS1, HMGCS2, HMOX1, HNF1A, HNF1B, HNF4A, HNF4G, HS3ST2, HS3ST3B1, HS6ST1, HSD17B12, HSD17B4, HSD17B7, HSPA5, HTR1A, HTR1D, HTR1F, HTRA2, HYAL4, IAPP, IARS1, ICOSLG, IDH1, IDH3A, IDH3B, IDH3G, IDI1, IDO1, IFNA14, IFNA2, IFNA4, IFNA7, IFNA8, IFNB1, IFNG, IGF1, IHH, IL12A, IL13, IL2RG, IL3, IL4, IL7R, IMPA1, IMPA2, INHBB, INHBC, INPP1, INPP4A, INPP5E, INPPL1, INS, INSR, IRF7, IRS1, IRS2, ITGA8, ITGA9, ITPKA, ITPKB, ITPR2, ITPR3, JAG1, JAG2, JAK3, JMJD7-PLA2G4B, KARS1, KCNJ1, KCNMB2, KCNQ1, KIR2DL1, KIR2DL3, KIR2DS1, KIR2DS2, KIR3DL1, KIR3DL2, KLRC1, KLRC2, KLRD1, KMO, KMT2C, KMT2D, KRAS, LARS1, LARS2, LCT, LDHA, LDHAL6A, LDHAL6B, LDHB, LEF1, LFNG, LHB, LHCGR, LIG1, LIG3, LIG4, LIMD1, LIPE, LSM1, LSM3, LSM4, LSM5, LSM6, LSM7, LTC4S, MADCAM1, MAFA, MAML1, MAML2, MAML3, MAN1A1, MAN1A2, MAN1B1, MAN1C1, MAN2A2, MAN2B1, MANBA, MAOA, MAOB, MAP2K1, MAPKAPK3, MASP1, MASP2, MAT2A, MAVS, MBD4, MBL2, MCAT, MCCC1, MCCC2, MCM2, MCM3, MCM4, MCM5, MCM6, MCM7, MDH1, MDH2, ME1, MFNG, MLH1, MLH3, MNAT1, MNX1, MOB1A, MOB1B, MOCS2, MOCS3, MPST, MRE11, MS4A2, MSH2, MSH3, MSH6, MSMO1, MTHFD1, MTHFS, MTR, MTTP, MUTYH, MVD, MVK, MYL4, NADK2, NAGA, NAIP, NAMPT, NARS1, NAT2, NBN, NCOA4, NDST4, NEIL1, NEU1, NEU3, NEUROD1, NEUROG3, NHEJ1, NHERF2, NKX2-2, NKX6-1, NLRC4, NLRX1, NME2, NOS1, NOS3, NOTCH2, NOTCH3, NOTCH4, NPAS2, NR1D1, NSDHL, NT5C3A, NTF3, NTHL1, NXF3, NXT1, NXT2, OGDH, OGG1, OLAH, OLR1, ONECUT1, OTC, OXSM, PAFAH1B1, PAFAH1B2, PAFAH1B3, PALB2, PANK3, PAPSS1, PAPSS2, PARP2, PARP3, PAX4, PAX6, PC, PCCA, PCCB, PCNA, PDE1A, PDE1B, PDE1C, PDE3B, PDE4D, PDE6A, PDE6B, PDHA1, PDHA2, PDHB, PDSS1, PDX1, PECR, PER1, PER2, PER3, PEX11A, PEX11B, PEX11G, PEX12, PEX3, PFKL, PFKM, PFKP, PFN3, PFN4, PGAM2, PGLS, PGM1, PGM2, PGM3, PHGDH, PHOSPHO2, PIGA, PIGB, PIGC, PIGF, PIGG, PIGH, PIGK, PIGM, PIGN, PIGO, PIGP, PIGQ, PIGS, PIGT, PIGU, PIGX, PIGZ, PIK3C3, PIK3CA, PIK3CB, PIK3CD, PIK3CG, PIK3R2, PIK3R3, PIK3R4, PIP4K2A, PIP4K2B, PIP4K2C, PIP5K1A, PIP5K1B, PIP5K1C, PIP5KL1, PKLR, PLA2G12B, PLA2G1B, PLA2G2A, PLA2G2D, PLA2G2E, PLA2G2F, PLA2G4A, PLA2G4B, PLA2G4C, PLA2G4D, PLA2G5, PLA2G6, PLA2G7, PLCB3, PLCB4, PLIN1, PLIN2, PLTP, PMAIP1, PMS2, PNLIP, PNLIPRP1, PNP, PNPO, POLA1, POLA2, POLB, POLD1, POLD2, POLD3, POLD4, POLE, POLE2, POLE3, POLH, POLL, POLM, POLR1A, POLR1B, POLR1C, POLR1D, POLR1H, POLR2B, POLR2C, POLR2E, POLR2F, POLR2G, POLR2H, POLR2I, POLR2J, POLR2J2, POLR2K, POLR2L, POLR3A, POLR3B, POLR3D, POLR3E, POLR3F, POLR3G, POLR3GL, POLR3H, POLR3K, POMT1, POMT2, POP5, PPAT, PPP1R17, PPP1R1B, PPP1R3E, PRF1, PRIM1, PRIM2, PRKAA2, PRKAB2, PRKACG, PRKAG1, PRKAG2, PRKAG3, PRKDC, PRPS1, PRPS2, PSAT1, PSEN2, PSMA1, PSMA2, PSMA3, PSMA4, PSMA5, PSMA6, PSMA7, PSMA8, PSMB1, PSMB10, PSMB11, PSMB2, PSMB3, PSMB4, PSMB5, PSMB6, PSMB7, PSMB8, PSMB9, PSMC1, PSMC2, PSMC3, PSMC4, PSMC5, PSMC6, PSMD1, PSMD11, PSMD12, PSMD13, PSMD14, PSMD2, PSMD3, PSMD4, PSMD6, PSMD7, PSMD8, PSME1, PSME2, PSME3, PSME4, PTCH1, PTCH2, PTGIS, PTPRC, PYGL, PYGM, RAD50, RAD51, RAD51B, RAD51C, RAD51D, RAD54L, RARS1, RARS2, RASSF1, RASSF2, RASSF4, RASSF6, RBBP8, RBPJ, RCVRN, REN, REV1, RFC1, RFC2, RFC3, RFC4, RFC5, RFNG, RFX5, RFXANK, RFXAP, RGS9, RHO, RIGI, RIMS1, RMI1, RNASEH1, RNASEH2A, RORA, RORB, RORC, RPA1, RPA2, RPA3, RPA4, RPN1, RPN2, RPP25, RRM1, RRM2, RRM2B, RXRB, SAG, SAV1, SC5D, SCARB1, SCD, SCD5, SCNN1A, SCNN1B, SCNN1G, SCP2, SDC1, SDC2, SDHA, SDHB, SDHD, SEC11A, SEC11C, SEC22B, SEC61A1, SEC61A2, SEC61B, SEC62, SEC63, SERPINA5, SESN1, SESN2, SESN3, SETDB1, SGCB, SGCD, SGK1, SGPP1, SH2D2A, SHH, SHMT1, SHMT2, SLC24A1, SLC27A1, SLC27A4, SLC27A5, SLC2A2, SLC3A1, SLC3A2, SLC4A2, SLC4A4, SLC7A7, SLC7A8, SMG7, SMO, SMPD1, SMUG1, SNAP23, SNAP25, SNAP29, SOAT2, SOD1, SPCS2, SPCS3, SPHK1, SPR, SPTLC1, SRP14, SRP19, SRP54, SRP68, SRP72, SRP9, SRPRB, SRR, ST3GAL5, ST8SIA1, STK36, STT3A, STT3B, STX10, STX11, STX16, STX17, STX18, STX1A, STX1B, STX2, STX3, STX4, STX5, STX6, STX7, STX8, SUCLA2, SUCLG1, SUCLG2, SUFU, SUV39H1, SYT1, TAF1, TAF10, TAF11, TAF12, TAF13, TAF4, TAF4B, TAF5, TAF6, TAF6L, TAF7, TAF7L, TAF8, TAF9, TAF9B, TAP1, TAP2, TAPBP, TARS1, TARS2, TAS1R1, TAS1R2, TAS1R3, TAS2R1, TAS2R10, TAS2R13, TAS2R14, TAS2R16, TAS2R19, TAS2R20, TAS2R3, TAS2R31, TAS2R38, TAS2R39, TAS2R4, TAS2R40, TAS2R43, TAS2R46, TAS2R5, TAS2R50, TAS2R60, TAT, TBP, TBPL1, TBPL2, TCF7, TCF7L1, TCIRG1, TDG, TEAD1, TEAD2, TEAD3, TEAD4, TG, TGFB2, TGFB3, THOP1, TKT, TLR5, TNFRSF13B, TNFRSF13C, TNFRSF17, TNFRSF1A, TNFSF13B, TNNI3, TNNT2, TOB2, TOMM40, TOMM40L, TOP3A, TOPBP1, TUBA1A, TUBA1B, TUBA1C, TUBA3E, TUBAL3, TXNRD1, TYMS, TYR, TYRP1, UGDH, UGT1A1, UGT1A6, UGT1A8, UGT2A1, UGT2A3, UGT2B10, UGT2B11, UGT2B15, UGT2B17, UGT2B7, UIMC1, ULK2, UNC13B, UNG, UPB1, UPF3A, UPP1, UQCR11, UQCRB, UQCRC1, UQCRC2, UQCRFS1, UQCRQ, URM1, UROD, UROS, UTP14C, VAMP1, VAMP2, VAMP3, VAMP4, VAMP5, VAMP7, VAMP8, VKORC1, VKORC1L1, VNN1, VTI1A, VTI1B, WARS1, WASF3, WNT1, WNT2, WNT3, WNT3A, WNT5A, WNT7A, WWC1, WWTR1, XIAP, XPA, XPC, XRCC1, XRCC2, XRCC3, XRCC4, XRCC5, XRCC6, XRN1, XYLT2, YAP1, YKT6, ZAP70
Column: 12864_2017_4423_MOESM2_ESM.xlsx-Sheet1-Genes
Caption: (Fig. 3). The results obtained by our method applied to the different networks highlighted 13**2**  Shows the results obtained by our method applied to the different networks identifying 1322 genes that are common in at least two networks. (XLSX 23 kb)

Genes (317): ABCA1, ABCD1, ABCD2, ABCG4, ACACB, ACADS, ACAT1, ACE, ACO1, ACO2, ACSL4, ACSL6, ACSS2, ADCY1, ADCY2, ADCY3, ADCY4, ADCY6, ADCY7, ADCY8, ADCY9, ADH1B, ADSL, AGL, AGPAT2, AGXT, ALDH1L1, ALDH2, ALDH9A1, ALOX12, ALOX5, ALPG, ALPP, ANPEP, AP1S1, APOB, AQP2, ARHGEF2, ARSB, ATG4D, ATP1A1, ATP1A2, ATP1B1, ATP6V1A, ATP6V1B1, B3GALT1, B3GALT2, B4GALT3, BAX, BBC3, BCL2L1, BLM, BMP5, BMP7, BOC, BRAF, BRCA1, BRCA2, BRIP1, C1S, C3, C5, C6, C7, C8B, CAD, CARS1, CASP8, CAT, CCNG2, CD22, CD38, CD3E, CD40LG, CFH, CFI, CFTR, CHRNA4, CHRNB2, CHST2, CNDP2, CNGB1, COX5A, CPS1, CPT1A, CPT1B, CPT1C, CPT2, CREB3L3, CSAD, CTSG, CUBN, CYP27A1, CYP3A4, CYP7A1, DARS1, DBT, DCLRE1C, DDC, DGKD, DGKG, DNTT, DTX1, DYNC2H1, ECHS1, EME1, ENPEP, ENPP1, EPRS1, ETS1, EXT1, FANCA, FANCD2, FANCE, FANCM, FASN, FBXL3, FDPS, FOXA2, FUT6, FZD1, GABBR1, GABBR2, GABRA2, GABRA3, GABRA4, GABRA5, GABRB3, GABRD, GABRG2, GABRG3, GABRR1, GGCX, GLA, GLDC, GLI2, GLI3, GLS, GRIA1, GRIA2, GRIA3, GRIA4, GRIN2A, GRIN2B, GRIN2D, GRIN3A, GRIN3B, GUCY1A1, GUCY1A2, GYS2, HAO2, HEPH, HHEX, HIBCH, HK2, HLA-B, HLA-DQB1, HLA-DRB1, HLA-DRB5, HLA-F, HMGCR, HNF1A, HNF1B, HNF4A, HNF4G, HS6ST1, HTR1F, IDH1, IDH3A, IL2RG, IL7R, INPP4A, INPPL1, INSR, IRS1, ITGA8, ITPKB, ITPR2, ITPR3, JAG1, JAG2, JAK3, KCNJ1, LCT, LDHA, LEF1, LHCGR, LIG1, MADCAM1, MAFA, MAML2, MAML3, MAP2K1, MCCC2, MCM3, MCM4, MDH2, ME1, MOCS3, MRE11, MSH2, MSH6, MTTP, NEUROD1, NLRC4, NOS1, NOTCH2, NOTCH3, NOTCH4, NR1D1, NSDHL, NTF3, NXF3, OGDH, PALB2, PANK3, PARP2, PAX6, PC, PCCA, PCCB, PDE1B, PDE1C, PDE3B, PDE4D, PDE6A, PDE6B, PER1, PER2, PER3, PFKM, PFKP, PGM3, PIK3CA, PIK3CD, PIK3CG, PIK3R2, PIP5K1C, PLA2G1B, PLA2G2F, PLA2G4A, PLA2G4D, PLCB4, PLTP, POLA1, POLD1, POLE, POLH, POLM, POLR1A, POLR1C, POLR2J, POLR3B, PRF1, PRKDC, PSAT1, PSMA6, PSMC4, PSMD2, PTCH1, PTCH2, PTPRC, PYGL, PYGM, RASSF2, RBBP8, RFC3, RFC4, RFX5, RIMS1, RNASEH1, RPN2, SDHA, SESN1, SESN2, SETDB1, SGK1, SLC27A5, SLC3A2, SLC4A2, SLC4A4, SLC7A7, SMO, SMPD1, SMUG1, SPHK1, ST3GAL5, STX1A, TAP1, TARS1, TARS2, TCF7, TDG, TEAD2, TG, TGFB2, THOP1, TNNT2, TOPBP1, TUBAL3, TYMS, TYRP1, UGT1A1, UGT1A8, UGT2A1, UGT2A3, UGT2B11, UNC13B, UPF3A, UQCRFS1, VKORC1L1, VNN1, WASF3, WNT2, XRCC4, XYLT2, ZAP70
Column: 12864_2017_4423_MOESM4_ESM.xlsx-Sheet1-Genes
Caption: computational approach and the other well-validated computational methods considered in this study (Additional file **4**)  Shows cancer driver genes identified by our method (319/895) that were found in at least two of the different methods considered. (XLSX 10 kb)

Genes (972): ABCA1, ABCC8, ABCD1, ABCD3, ABCG5, ABCG8, ABHD5, ABRAXAS1, ACAA1, ACACB, ACADL, ACADM, ACOX1, ACOX2, ACOX3, ACSL1, ACSL3, ACSL5, ACSL6, ADCY2, ADCY3, ADCY4, ADCY5, ADCY6, ADCY7, ADCY8, ADCY9, ADH1A, ADH1B, ADIPOR1, ADIPOR2, ADORA1, AGL, AGPS, AGRP, AGT, AGTR1, AGTR2, AKT2, AKT3, ALAD, ALAS2, ALS2, AP1B1, AP1G1, AP1M1, AP1M2, AP1S1, AP1S2, AP1S3, AP2A2, AP2B1, AP2M1, AP2S1, APAF1, APEX1, APOA1, APOA4, APOB, APPL1, AQP2, AQP3, AQP7, ARAF, ARHGEF2, ARPC1A, ARPC1B, ARPC2, ARPC3, ARPC4, ARPC5, ARPC5L, ASAH1, ATG12, ATG5, ATM, ATP1B1, ATP1B2, ATP1B3, ATP6V0A1, ATP6V0B, ATP6V0C, ATP6V0D1, ATP6V1A, ATP6V1C1, ATP6V1D, ATP6V1F, ATP6V1H, ATRIP, AZI2, BAK1, BARD1, BAX, BBC3, BCKDHA, BCKDHB, BCL2, BCL2L1, BCL2L11, BET1, BET1L, BHLHE40, BHLHE41, BID, BIRC2, BIRC3, BLM, BLNK, BMAL1, BNIP1, BOC, BOK, BRAF, BRCA1, BRCA2, BRIP1, C1QA, C1QB, C1QC, C1R, C1S, C2, C3, C3AR1, C4A, C5, C6, C7, C8A, C8B, C8G, C9, CALR, CAMKK1, CAMKK2, CANX, CASP1, CASP3, CASP7, CASP8, CASP9, CAT, CCDC6, CCNG2, CCNH, CD22, CD28, CD3D, CD3E, CD40, CD40LG, CD46, CD79A, CD80, CD86, CD8A, CD8B, CDIPT, CDK7, CDS1, CDS2, CFB, CFD, CFH, CFI, CFTR, CGA, CIITA, CIRSR, CKB, CKM, CLOCK, CLPS, CLTA, CLTC, CNGA1, CNGB1, CNOT1, CNOT10, CNOT2, CNOT3, CNOT4, CNOT9, CNR1, COL6A5, COX4I1, COX5A, COX5B, COX6A1, COX6B1, COX6C, COX7A2L, COX7B, COX7C, COX8A, CPE, CPLX1, CPLX2, CPOX, CPSF4, CPT1A, CPT1B, CPT1C, CPT2, CREB3, CREB3L1, CREB3L2, CREB3L3, CREB3L4, CRY1, CRY2, CSNK2A1, CSNK2A2, CSNK2B, CTLA4, CUBN, CUL2, CYC1, CYCS, CYLD, CYP11B2, CYP7A1, CYP8B1, DAD1, DAPK2, DAPK3, DARS1, DBI, DBT, DCHS1, DCHS2, DCLRE1C, DCP1A, DCP1B, DCP2, DDB1, DDB2, DDOST, DDX6, DERL1, DGKA, DGKB, DGKD, DGKE, DGKG, DGKH, DGKI, DGKZ, DHH, DHX58, DIABLO, DIS3, DKC1, DLAT, DLD, DLL1, DLL3, DLL4, DLST, DNA2, DNTT, DPM1, DPM2, DPM3, DRD1, DSP, DTX1, DTX2, DTX3, DTX3L, DTX4, DVL1, DYNC1I1, DYNC1LI1, DYNC1LI2, DYNC2H1, DYNLL2, EDC3, EDC4, EEF1G, EGLN1, EGLN3, EI24, EPRS1, ERCC1, ERCC2, ERCC3, ERCC4, ERCC5, ERCC6, ERCC8, EXOSC1, EXOSC2, EXOSC3, EXOSC4, EXOSC5, EXOSC6, EXOSC7, EXOSC8, EXOSC9, EXT1, EXT2, F2RL1, FABP1, FABP3, FADS2, FAN1, FANCA, FANCB, FANCC, FANCD2, FANCE, FANCF, FANCG, FANCI, FANCL, FANCM, FARSA, FARSB, FASN, FBXO2, FBXW11, FCGR2A, FECH, FEN1, FFAR1, FLT3, FLT3LG, FOXA2, FOXA3, FSHB, FSHR, FZD2, GABARAP, GABBR1, GABBR2, GABRA1, GABRA2, GABRA3, GABRA4, GABRA5, GABRA6, GANAB, GAS1, GBE1, GCK, GCLC, GCLM, GGA3, GK2, GLI1, GLI2, GLI3, GNAS, GNPAT, GOSR1, GPAA1, GPHN, GPR119, GPX1, GRIA1, GRIA2, GRIN1, GRIN2A, GRIN2B, GRIN2C, GRIN2D, GTF2A1, GTF2A2, GTF2B, GTF2E1, GTF2E2, GTF2F2, GTF2H1, GTF2H2, GTF2H3, GTF2H4, GTSE1, GUCA1A, GUCA1B, GUCA1C, GUCY1A1, GUCY1A2, GUCY1B1, GUCY2D, GUCY2F, GYG1, GYG2, GYS1, GYS2, GZMB, HADHA, HADHB, HEPH, HES1, HHEX, HHIP, HLA-B, HLA-DMA, HLA-DMB, HLA-DOA, HLA-DOB, HLA-DPA1, HLA-DPB1, HLA-DQA1, HLA-DQA2, HLA-DRA, HLA-DRB1, HLA-DRB5, HLA-E, HLA-G, HMBS, HNF1A, HNF1B, HNF4A, HNF4G, HSPA5, HSPD1, HTRA2, IAPP, IARS1, ICOSLG, IDH3A, IDH3B, IDH3G, IHH, IL12A, IL17A, IL17F, IL1B, IL7R, IMPA1, IMPA2, INPP1, INPP4A, INPP4B, INPP5B, INPP5E, INPPL1, INSR, IRS1, IRS2, IRS4, ITPKA, ITPKB, ITPR2, ITPR3, JAG1, JAG2, KARS1, KCNJ11, KCNQ1, KIF3A, KIR2DL1, KIR2DL3, KIR2DL4, KIR2DS1, KIR2DS2, KIR3DL1, KIR3DL2, KIR3DL3, KLRC1, KLRC2, KLRC4, KLRD1, KRAS, LARS1, LDHA, LDHB, LFNG, LHB, LHCGR, LIG1, LIG3, LIG4, LILRB3, LIPE, LMO7, LSM1, LSM3, LSM4, LSM5, LSM6, MADCAM1, MAFA, MAML1, MAML2, MAML3, MAN1A1, MAN1A2, MAN1B1, MAN1C1, MAN2A2, MAP2K1, MAPKAPK3, MASP1, MASP2, MAT2A, MAT2B, MAVS, MBD4, MBL2, MCCC1, MCCC2, MCM2, MCM3, MCM4, MCM5, MCM6, MCM7, ME1, MFNG, MLH1, MLH3, MNAT1, MNX1, MOGS, MPG, MRE11, MS4A2, MSH2, MTTP, MUTYH, MYL3, MYL4, NAIP, NBN, NCOA4, NEFH, NEUROD1, NEUROG3, NHEJ1, NHERF2, NHP2, NKX2-2, NKX6-1, NLRC4, NLRX1, NME2, NOD1, NOD2, NOTCH1, NOTCH2, NOTCH3, NOTCH4, NPAS2, NR1D1, NR1H3, NR1H4, NSF, NTHL1, NTRK3, NUMBL, OCRL, OGDH, OGG1, OLR1, ONECUT1, OTUD5, PAFAH1B1, PAFAH1B2, PAFAH1B3, PALB2, PARN, PAX4, PAX6, PAX8, PCCA, PCCB, PCNA, PDE1A, PDE1B, PDE1C, PDE3B, PDE4D, PDE6A, PDE6B, PDE6G, PDHA1, PDHB, PDIA3, PDK1, PDPK1, PDX1, PER1, PER2, PER3, PERP, PEX19, PEX3, PFKL, PFKM, PFKP, PFN3, PFN4, PI4KA, PI4KB, PIGA, PIGC, PIGF, PIGG, PIGH, PIGK, PIGM, PIGO, PIGP, PIGQ, PIGS, PIGT, PIGU, PIGX, PIK3C2A, PIK3C2B, PIK3C2G, PIK3C3, PIK3CB, PIK3CD, PIK3CG, PIK3R2, PIK3R3, PIK3R4, PIKFYVE, PIM2, PIP4K2A, PIP4K2B, PIP4K2C, PIP5K1A, PIP5K1B, PIP5K1C, PKLR, PLA2G1B, PLA2G4A, PLA2G4B, PLA2G7, PLCB3, PLCB4, PLCD3, PLCD4, PLCE1, PLCZ1, PLTP, PMAIP1, PNLIP, POLA1, POLA2, POLB, POLD1, POLD2, POLD3, POLD4, POLE, POLE2, POLL, POLM, POLR1A, POLR1B, POLR1C, POLR2E, POLR2F, POLR2H, POLR2K, POLR2L, POLR3A, POLR3B, POLR3D, POLR3E, POLR3F, POLR3H, PPM1D, PPP1R17, PPP3CB, PPP3R2, PRF1, PRIM1, PRIM2, PRKAA1, PRKAA2, PRKAB1, PRKAB2, PRKACB, PRKACG, PRKAG1, PRKAG2, PRKAG3, PRKDC, PRNP, PRPF3, PRPH, PRSS1, PRSS2, PSEN2, PSMA1, PSMA2, PSMA3, PSMA4, PSMA5, PSMA6, PSMA7, PSMA8, PSMB1, PSMB10, PSMB11, PSMB2, PSMB3, PSMB4, PSMB5, PSMB6, PSMB7, PSMB8, PSMB9, PSMC1, PSMC2, PSMC3, PSMC4, PSMC5, PSMC6, PSMD1, PSMD11, PSMD12, PSMD13, PSMD14, PSMD2, PSMD3, PSMD4, PSMD6, PSMD7, PSMD8, PSME1, PSME2, PSME3, PSME4, PSMF1, PTCH1, PTCH2, PTCRA, PTEN, PTPRC, PYGL, PYGM, RAB3A, RAD23B, RAD50, RAD51, RAD51B, RAD51C, RAD52, RAN, RARS1, RASSF1, RBBP8, RBPJ, RBPJL, RCVRN, REN, RFC1, RFC2, RFC3, RFC4, RFC5, RFNG, RFX5, RFXANK, RFXAP, RGS9, RHO, RIGI, RIMS1, RMI1, RORA, RPA1, RPA2, RPA3, RPA4, RPN1, RPN2, RPRM, RRM1, RRM2, RRM2B, RUNX1T1, RXRB, SCARB1, SCD, SCD5, SDC1, SDHA, SDHB, SDHC, SDHD, SEC11A, SEC11C, SEC61A1, SEC61A2, SEC61B, SEC61G, SEC63, SELP, SELPLG, SERPINA5, SERPINF2, SERPING1, SESN1, SESN2, SESN3, SGK1, SGMS1, SH2D2A, SHH, SHISA5, SIKE1, SLC12A2, SLC17A7, SLC18A2, SLC18A3, SLC27A1, SLC27A4, SLC2A2, SLC32A1, SLC3A1, SLC3A2, SLC40A1, SLC5A5, SLC7A7, SLC7A8, SLC7A9, SMO, SMPD1, SMPD2, SMUG1, SNAP23, SNAP25, SNAP29, SNRPC, SNW1, SOD1, SOD2, SPCS1, SPCS2, SPCS3, SPHK1, SPOP, SRP14, SRP19, SRP54, SRP68, SRP72, SRP9, SRPRB, SSX2IP, STEAP3, STK36, STK4, STT3A, STT3B, STX10, STX16, STX18, STX1A, STX1B, STX2, STX3, STX4, STX5, STX6, STX7, STX8, STXBP1, SUCLA2, SUCLG1, SUCLG2, SUFU, SYNJ1, SYNJ2, SYT1, TAF1, TAF10, TAF11, TAF12, TAF13, TAF4, TAF4B, TAF5, TAF6, TAF9, TAP1, TAP2, TAPBP, TAS1R1, TAS1R2, TAS1R3, TAS2R1, TAS2R10, TAS2R13, TAS2R14, TAS2R16, TAS2R19, TAS2R20, TAS2R3, TAS2R31, TAS2R38, TAS2R39, TAS2R4, TAS2R40, TAS2R42, TAS2R43, TAS2R46, TAS2R5, TAS2R50, TAS2R60, TAS2R7, TAS2R8, TAS2R9, TBP, TBPL1, TBPL2, TCIRG1, TDG, TFG, TG, TLR5, TNFRSF13B, TNFRSF13C, TNFRSF17, TNFSF13B, TNNI3, TNNT2, TOMM40, TOMM40L, TOP3A, TPO, TRPM5, TUBA3E, TUBAL3, TUSC3, UBE2T, UIMC1, UNC13A, UNC13B, UQCR10, UQCR11, UQCRB, UQCRC1, UQCRC2, UQCRFS1, UQCRH, UQCRQ, UROD, UROS, USE1, USP1, VAMP1, VAMP2, VAMP4, VAMP7, VTI1A, VTI1B, WAS, WASF3, WDR48, XIAP, XPA, XPC, XRCC1, XRCC3, XRCC4, XRCC5, XRCC6, XRN1, YKT6, ZAP70, ZBTB16, ZMAT3
Column: 12864_2017_4423_MOESM1_ESM.xlsx-FRI_DRIVER-dfer
Caption: Additional file **1**  Shows potential driver genes for each pathway and network. (XLSX 415 kb)

Paper: PMC5756345 (part 1 of 2)
